Paper: PMC6101141
Gene lists read by software from the paper's tables and supplementary files (Rummagene). Names were converted to human gene symbols, whatever the organism studied; row order is not kept.

Column: oncotarget-09-31549-s002.xlsx-Sheet1-Supplementary_Table_2_List_of_genes_upregulated_and_downregulated_in_DMS114-R_relative_to_DMS114-P_cells
Caption: for growth factor receptors or signal transduction molecules (e.g. MET, EMP1, PHLDA1 and SNX7) (**Supplementary Table 2**)
Genes (457): BCL11A, TNS2, CNTNAP2, ZNF33B, TMEM26, PRSS12, GRAMD2B, SGCE, ARL4D, GCA, ETV1, TES, RHCG, CES4A, OSBPL8, ZC3H12C, DACH1, DPF1, SCN4B, SLITRK6, LRRK2, TIAM1, EGR1, NEFH, OSTN, ACHE, FABP3, NEFM, KIAA0319, TLX1, KLF2, UQCC1, CCN1, MORF4L2, PCDHAC2, INTS6L, MANSC1, CRIM1, CARF, NAP1L3, FLRT3, UPP1, CSTF2T, PLD6, MARCKS, PRPS1, SLC9B2, THSD7A, EID3, ABCG1, SSH3, UNC5C, TMEM170B, CCDC50, ASS1, TMEM196, TESC, PDP1, FAT4, DBNDD2, USP43, COQ8A, WNT10A, IFTAP, IMMP1L, GAB1, LHX9, HEBP1, ZFHX4, FOLH1, CDH22, PADI2, B3GNT5, SDK1, ATCAY, MTUS1, RGS5, ETS1, DCDC1, RAMP2, LY6H, GDF6, LKAAEAR1, PLK2, FLVCR2, PARP14, SLC3A2, CXADR, CPNE2, TLE4, SYPL2, DDX3Y, ABLIM1, MBNL3, CHD5, HS6ST2, MN1, TTI2, GSG1, CD82, ERAP1, PEG10, TSPAN13, KERA, GPNMB, GTF2E2, SOCS2, RBM46, SLC39A14, SPART, TAF1D, PDZRN4, PPP1R1C, FOXA1, NEXMIF, EPB41L3, OSMR, GPC6, SETD7, PCMTD2, LMO4, USO1, EMP1, PINX1, CIART, EHD4, CACHD1, SALL1, SMS, GABBR2, CKMT1A, ID3, ATG16L2, PREX1, LDLRAD3, AHNAK, DHCR7, VSTM2L, RYR1, GALNT16, KRT18, JUN, DCLK1, DNALI1, ZNF254, RPS4Y1, NAA11, ZSWIM6, TFAP2A, TYRP1, NEFL, NPAS3, OTOGL, ZNF334, VAT1L, ME3, SHC1, GRK5, DCN, EEF1A2, GUCY1A2, ELP4, CYSLTR2, FAT1, RDH10, B4GALNT1, B4GALT6, DPY19L2, NCAM2, SEMA6B, PIM1, NCOA3, PCOLCE2, MXRA8, CFH, SIX3, PROCR, ARHGEF10, UCHL1, NEK7, SH3BGRL2, SEMA5A, ZNF516, MID1, PYGL, UNC5A, PCDH9, ST6GAL1, PAG1, CEP295, NPTXR, PPP1R12A, PCDHGA3, ETV4, VASH2, HSD17B7, CENPI, SERTAD4, CDK5R2, HABP4, HAPLN3, SERPINB1, POLR1F, CDH10, CAMK2B, ITGB8, RPF2, MMP24, PCDH18, ID1, DPYSL5, SAMD5, CAV1, AIFM2, DLGAP1, PYGO1, SPP1, PHLDA1, FBXO4, AGTR1, WDR86, PKIA, SYNM, GREM1, CHD9, TGFA, HEXB, PLAAT3, SPHK1, SESN3, ID2, JAG1, IRS4, ELOVL2, EPCAM, SIM2, MAP2, ADM, EPYC, ATP2B1, ATP10D, EPHA3, PANX2, JMJD1C, RTN4RL1, THY1, AASDHPPT, FSTL1, TBC1D32, CSTF2, NRROS, PNMA8B, CGN, HTRA3, CCND2, FSCN1, FLNC, ETAA1, CAMK1D, RNF207, MAP3K14, HHIP, DOK1, MRPL16, BHLHE40, LARP7, EDIL3, MSANTD4, GOLGA8A, GADD45B, LIN37, TIMM10, CAV2, ARRDC4, SMARCAD1, BTG3, TMEM151B, STX3, HOXA6, EGFR, ZNF365, TGFB1I1, C4orf33, SORL1, RND3, RCN1, MAMDC2, TUFT1, ATP1B2, SLC38A9, FAXDC2, ITGA1, MAF, TNFRSF19, ZNF25, MDN1, IGFBP3, TNS3, IQCJ-SCHIP1, CPEB2, DSG2, ABI3BP, GCG, SLC18A2, PTPRK, NELL2, EMILIN3, CREBRF, IHO1, TAGLN2, IGSF3, GLI3, ADAM2, GULP1, PROS1, MYO15B, CALHM5, KBTBD3, ZNF681, TNNI3, PLEKHG4, ELOVL4, BHLHE41, MEI1, LZTS1, NEU1, STYXL1, PBK, KCNT2, ZNF518A, SLC38A4, OSBPL10, FOXF1, ZGRF1, MGARP, MCHR2, LIN7A, IGF1R, NOP9, BCL6, SLFN13, SLC12A5, CD68, EDN1, ZPLD1, GRB10, PSD, DACH2, IFITM2, SEMA3A, OCA2, GLRB, S100A10, CHRNA4, SFRP5, CSAD, CAMK2D, MAB21L1, MEIS1, PLTP, CDH23, SLC38A2, CRABP1, APLN, GABRA5, RELN, TP53I3, IPMK, TNFRSF12A, IGF2R, SNX10, LUM, FAM217B, MUC3A, SYCP2, FGD4, SPAG16, CALHM6, PPM1H, COL4A5, DHX58, VAT1, DLX2, PAX2, ALX1, TXNIP, ARHGAP10, IKZF2, CSAG1, LYPD6B, GNG12, TRAF6, KIZ, SNX7, NBEA, MFGE8, RSF1, CLIP1, IFRD1, CNOT6L, SMG5, PIANP, BLCAP, TSC22D3, CLK4, ADGRV1, GRID1, MEIOC, ZNF678, MGME1, SYT5, NAV3, ARMH4, BEX2, CAVIN3, GPR161, C2CD3, ARRB1, HUNK, ADAMTS18, COMMD9, CNKSR2, MMP2, DNAJB14, CUBN, CYP1B1, TGIF1, HAPLN1, SLC2A3, GALNT17, JPH1, ZDHHC23, VWA5A, OAS3, CEP112, MET, COL11A1, CLNS1A, DRAM1, AKT3, ARID4B, LYPD6, ZNF215, MMP24OS, USP16, FOXC1, SLC4A11, WIPI1, GAL, ARMCX4, MORC4, TBC1D9, NDST2, LRRTM3, IFITM3, TNFRSF10D, SIX1

Column: oncotarget-09-31549-s003.xlsx-Sheet1-Unnamed_5
Caption: of the DMS114-R cells but present no more than negligible numbers of parental cells (**Supplementary Table 6**)
Genes (49): LYPD2, HRNR, PLXNB1, TMEM62, POTEG, MLXIPL, SLC33A2, PLPPR4, DZIP1L, H3C1, LTBP3, EYS, CCDC40, LCMT2, DCAF8L1, BOC, CHPF2, KIF12, CLEC18B, CHD1L, PARP9, TAB3, KMT2A, NRG1, PEX10, ASCL3, L1CAM, MUC12, RASGRP2, AMY1C, DNAL1, ANKRD11, CEP126, ZFP2, ESRP2, APC2, ALK, DHX29, POTEF, HLA-A, FAT3, PDRG1, GRIN3B, ZNF143, SLCO1C1, PLIN2, SCN4B, FBLN2, SLF1
